Paper: PMC5008372
Gene lists read by software from the paper's tables and supplementary files (Rummagene). Names were converted to human gene symbols, whatever the organism studied; row order is not kept.

Column: oncotarget-07-22448-s002.xls-Sheet1-The_primers_of_q-RT-PCR_For_ChIP_samples
Caption: of the gene and within introns and may not adhere to conventional sequence motifs (**Supplementary Table**)
Genes (52): ADORA2A, AGPAT3, BSG, CD14, CMIP, CRB3, DDAH2, DNAH17, DNAJB9, ELF2, EPN3, FGFR3, GAS6, GBE1, GK, GLIS2, GPR108, GPR146, HGS, HR, HSPA12A, ITIH5, KCNAB2, KLC2, LAMB2, MASP2, MBP, MUC4, MYC, NDST1, NSD2, PCF11, PDE4C, PLOD3, PPARA, PTAFR, PTP4A3, RAP2B, SELENOT, SF3A2, SLC16A6, SOX9, SPOCK2, STAG3, TAF6L, TIMM44, TP53I3, TPCN1, ULK1, VPS28, WDR13, ZAP70
